Paper: PMC11832173
Gene lists read by software from the paper's tables and supplementary files (Rummagene). Names were converted to human gene symbols, whatever the organism studied; row order is not kept.

Column: elife-87930.nxml-Table_2-Symbol; elife-87930.nxml-Table_2-HGNC_ID
Genes (5): IGFBP7, THBS1, TAGLN, CAV1, FHL2

Column: elife-87930-fig3-data2.xlsx-PCcorr_mean-Unnamed_1
Genes (18): IGFBP7, CNN2, CXXC4, ARHGDIB, ATP8B1, CLIC3, CAV1, TAGLN, CCN1, ANKRD1, FHL2, C1QTNF1, ABCC3, THBS1, LRRC15, DPYSL5, MFAP5, CLDN4

Column: elife-87930-fig3-data2.xlsx-PCcorr_mean-Unnamed_2
Genes (18): IL7R, MFAP5, INSM1, TAGLN, IGFBP3, THBS1, TACSTD2, FHL2, MRGPRF, CLIC3, CCN5, DPYSL5, KRT80, IER3, IGFBP6, TRIM29, IL11, IGFBP7

Column: elife-87930-fig3-data2.xlsx-PCCorr_min-Unnamed_1
Genes (15): CLIC3, CCN1, ANKRD1, LBH, ATP8B1, FHL2, ASCL1, CAV1, TAGLN, IGFBP3, ARHGDIB, IGFBP6, MAL, SYT8, IGFBP7

Column: elife-87930-fig3-data2.xlsx-PCCorr_min-Unnamed_2
Genes (12): IL7R, TRIM29, MFAP5, IGFBP3, IGFBP7, FHL2, LBH, LRRN2, IL11, TAGLN, THBS1, SYT8

Column: elife-87930-fig3-data2.xlsx-Loadings-Unnamed_1
Genes (33): CXXC4, CCN1, CLDN4, ANKRD1, LRRN2, CCN5, ATP8B1, CAV1, DPYSL5, IL11, ABCC3, LRRC15, INSM1, SYT8, TAGLN, MAL, TRIM29, IER3, CNN2, IGFBP3, TACSTD2, FHL2, CLIC3, IGFBP7, LBH, ASCL1, MFAP5, KRT80, THBS1, ARHGDIB, C1QTNF1, IGFBP6, IL7R
